Paper: PMC11103522
Gene lists read by software from the paper's tables and supplementary files (Rummagene). Names were converted to human gene symbols, whatever the organism studied; row order is not kept.

Column: main.nxml-Table_5-Constants
Genes (6): C2 C3 FMOD KRT1 KRT3 PLEKHM1
